Paper: PMC11685146
Source: Rummagene, which extracts columns of genes from supplementary tables. Genes are given as human symbols even where the study used another organism, and not in the table's order.

Column: fnhum-18-1525139.nxml-Table_6-Unnamed_0; fnhum-18-1525139.nxml-Table_12-Unnamed_0
Genes (11): F10 F7 F3 F2 F5 TBXT F11 F12 ATP5PF F8 F9
